Source: Rummagene, which extracts columns of genes from supplementary tables. Genes are given as human symbols even where the study used another organism, and not in the table's order.

Genes (8): CCL2, CD163, CD68, CD86, IL10, IRF5, MS4A4A, VSIG4
Column: fonc-12-829705.nxml--Gene_markers
Caption: of PAAD, LIHC, and LUAD. Similar results to those obtained using TIMER were observed (**Table 2**)  Analysis of the correlations between USP10 expression and genetic markers of monocytes and macrophages using GEPIA dataCD86CD115 (CSF1R)CCL2CD68IL10INOS (NOS2)IRF5COX2 (PTGS2)CD163VSIG4MS4A4A

Paper: PMC9009419
